Paper: PMC12682907
Gene lists read by software from the paper's tables and supplementary files (Rummagene). Names were converted to human gene symbols, whatever the organism studied; row order is not kept.

Column: 41392_2025_2496_MOESM1_ESM.docx-3-Unnamed_0
Genes (14): ACAT2 ADAMTS5 CAPZA1 SIRPB1 RAB6D HSD17B14 TMEM38A FAM156A LOC102724594 C19orf73 EMC6 TMEM225B H3C2 DKKL1

Column: 41392_2025_2496_MOESM1_ESM.docx-4-Unnamed_0
Genes (12): CHI3L2 TMEM225B C5orf46 C19orf73 ADAMTS5 DDT TPPP3 ACAT2 CAPZA1 IL17B SERF1B SPINK13

Column: 41392_2025_2496_MOESM1_ESM.docx-5-Unnamed_0
Genes (29): ISG15 ECHDC1 CCPG1 PFKFB4 LACTB ENTPD6 MAP4K3 HMMR ELOVL5 METTL17 CAPZA1 BCKDHA MIER1 METTL5 HEMK2 ZNF106 LPCAT1 PARP9 KCNK1 PFKFB1 DDHD2 SIRT6 ACAT2 PROS1 AAMDC AP5B1 CRADD HADHB DTX3L
